Gene lists read by software from the paper's tables and supplementary files (Rummagene). Names were converted to human gene symbols, whatever the organism studied; row order is not kept.

Genes (6): ALDOC NEFM CALB2 QDPR MYO1D NEFL
Column: 41598_2020_Article_66420.nxml--Accession
Caption: Rats hippocampal samples labeled with iTRAQ reagents were analyzed by LC-MS/MS. A total of **1**  Differentially expressed proteins were downregulated in the hippocampus of CUMS rats by nimesulideALDOCKPCDDHPRNFMAATCNFLCALB2SIR2MYO1DAMPLS6A11

Paper: PMC7338510
